Paper: PMC5905700 (part 1 of 4)
Gene lists read by software from the paper's tables and supplementary files (Rummagene). Names were converted to human gene symbols, whatever the organism studied; row order is not kept.

Column: 41586_2017_BFnature22973_MOESM2_ESM.xlsx-Functional_SNVs-GENE
Caption: Supplementary TablesThis file contains a detailed summary of germline and somatic genomic alterations detected in the MB series. (XLSX 749 kb)
Genes (463): ABCA13, ABCA2, ABCA4, ABCA8, ABCB1, ABCB5, ABCC3, ABCC4, ABCC9, ABL1, ABR, ACAN, ACSL6, ACTL9, ADAMTS12, ADAMTS7, ADAMTS9, ADAMTSL3, ADCK1, ADCY4, ADGRB3, ADGRE2, ADGRL2, AEBP1, AFG1L, AHNAK2, AKAP8L, AKR1C4, AKT1, ALDH1L1, ALPK2, AMPH, ANK2, ANKRD11, AOC3, APBA1, APC, APOB, APOBR, ARAP3, ARFGEF3, ARHGAP25, ARHGAP26, ARID1A, ARID1B, ARID2, ARSI, ASXL3, ATG2A, ATM, ATP12A, BCOR, BIRC6, BRCA2, BRPF1, CACNA1D, CACNA1H, CACNA1I, CALR3, CAVIN2, CBLL2, CCDC146, CCDC9B, CD163L1, CD5L, CDH10, CDH23, CDK1, CDK5RAP2, CELSR1, CELSR2, CEMIP, CEP295, CEP350, CEP83, CFAP52, CGN, CHD7, CHD8, CHDH, CHST6, CILP2, CMYA5, CNGA1, CNOT12, CNTN2, COL11A2, COL12A1, COL1A1, COL21A1, COL4A1, COL5A1, COL5A2, CORIN, CR2, CREBBP, CSF2RA, CSMD3, CTDNEP1, CTNNB1, CTR9, CUL1, CYLC1, CYP2B6, DBH, DCDC1, DDX3X, DDX6, DHX8, DLG2, DLG5, DMD, DMXL1, DNAH1, DNAH11, DNAH14, DNAH17, DNAH5, DNAH8, DNAH9, DNER, DNHD1, DOCK8, DOP1B, DSP, DST, DYNC1H1, EDC4, EIF3G, EP300, EPHA1, EPHA7, EPHB3, EVPL, EXOC3L4, F5, FAM124A, FAM186A, FAM227B, FAM53A, FAM8A1, FANCI, FAT1, FAT2, FBXW7, FCGBP, FCRL2, FGD3, FHDC1, FILIP1, FLG, FLNA, FMN2, FMR1, FNDC1, FOLH1, FRAS1, FREM2, FSIP2, GABRA3, GABRG1, GBP4, GLI2, GNAS, GOLGA6L2, GPAM, GPRIN2, GPS2, GRID1, GRIN2B, GSE1, GTF2IRD1, GTF3C1, GZMH, H1-7, HCFC1, HDAC2, HECTD1, HLA-DQA1, HLA-DQB1, HLA-DQB2, HLA-DRB1, HLA-DRB5, HMCN1, ICOSLG, IDH1, IFIT1, IGFL2, IL21R, ING1, IRF6, ITGA2, ITIH5, ITPR1, JMJD1C, KANSL1, KAT6B, KBTBD4, KDF1, KDM1A, KDM3B, KDM5A, KDM6A, KIF26B, KIF7, KLHL38, KMT2B, KMT2C, KMT2D, KRT18, KRT24, KRTAP4-3, KRTAP9-1, LAMA2, LAMA4, LAMA5, LATS2, LCT, LDB1, LILRA4, LRP1B, LRRC4C, LRRC8D, LRRK2, LTF, LTN1, LYST, MACF1, MADCAM1, MAGEC1, MAP3K9, MAX, MDN1, MED12, MEGF10, MICU3, MLF1, MMP11, MRTFB, MSN, MUC12, MUC16, MUC17, MUC4, MXRA5, MYH13, MYH14, MYH4, MYO15A, MYO18A, MYO7A, NAV3, NBAS, NCAM1, NEB, NECTIN1, NEK7, NETO1, NFASC, NFIB, NIN, NLGN3, NLRC5, NLRP3, NLRP4, NLRP5, NME5, NOD1, NOS1, NOTCH1, NOTCH2, NOTCH3, NSD1, NUP210, NUP214, OBSCN, OR10P1, OR5M3, OTOGL, OTOP1, OXR1, PABPC1, PASK, PAX6, PCDH15, PCDH19, PCDHA8, PCDHB14, PCDHGB3, PCLO, PCM1, PCNT, PCNX4, PDE11A, PDE4DIP, PDILT, PDXDC1, PDZD2, PDZRN3, PFAS, PIK3CA, PKHD1L1, PLCE1, PLEC, PLEKHA5, PLEKHH2, PLXDC1, PLXNA2, PODN, POLQ, POU6F2, PPFIBP1, PRKACA, PRKAR1A, PRKDC, PRMT2, PROX1, PSMC3, PTBP1, PTCH1, PTCHD4, PTEN, PTPN23, PTPRM, PUM1, RAB11FIP1, RAI1, RAPGEF1, RASAL1, RBBP6, RBM47, RFC4, RIMS2, RLF, RNF213, RNF40, ROCK2, ROR1, ROS1, RP1, RP1L1, RRAGB, RSBN1L, RTTN, RUNX2, RYR1, RYR2, RYR3, SACS, SBSN, SCN10A, SCN2A, SCN4A, SELP, SERF2, SERINC4, SETBP1, SETD2, SF3B1, SFMBT2, SHANK3, SHROOM2, SHROOM3, SIGLEC8, SIGLEC9, SIN3A, SIRPA, SLC2A10, SLC38A10, SLC45A4, SLC6A12, SLC7A2, SLIT2, SMARCA2, SMARCA4, SMO, SMPD4, SNED1, SORCS1, SPATA31H1, SPEN, SPHKAP, SPTA1, SPTBN2, SRRM4, SRSF11, STAG2, STK36, SUFU, SUSD2, SVIL, SYBU, SYNCRIP, SYNE1, SYNE2, TAF1, TAF1L, TANC2, TBC1D32, TBC1D4, TBR1, TCF12, TCF4, TEAD1, TENM2, TG, TIPIN, TMC1, TMPRSS15, TNFSF10, TNRC18, TNRC6A, TNS1, TNXB, TP53, TP63, TPH2, TPO, TRIM33, TRIM58, TRIP12, TRRAP, TSHZ2, TTC28, TTN, TXNDC2, UBN2, UBR3, UBR4, UBR5, UBTF, UGT2A3, UNC13A, USH2A, USP6, UTRN, UVRAG, VPS13C, VWA3B, VWDE, WDFY3, WDFY4, WDR87, WNK1, WNK2, XPO1, XPO5, ZBTB18, ZFAT, ZFHX3, ZFHX4, ZIC1, ZMYM3, ZMYM4, ZNF185, ZNF229, ZNF274, ZNF276, ZNF280D, ZNF462, ZNF519, ZNF831, ZSCAN5C

Column: 41586_2017_BFnature22973_MOESM2_ESM.xlsx-Functional_indels-GENE
Caption: Supplementary TablesThis file contains a detailed summary of germline and somatic genomic alterations detected in the MB series. (XLSX 749 kb)
Genes (151): ABCA8, ABCB5, ABCC3, ABCC4, ADAMTS7, ADCK1, AKAP8L, ANK2, ANKRD44, APC, APOBR, ARID1A, ARID1B, ATM, BCOR, BCR, BRPF1, CD163L1, CD5L, CDK5RAP2, CFTR, CHD7, CHD8, CNTN2, CREBBP, CSMD3, CTDNEP1, CTNNB1, DDX3X, DDX6, DNAH11, DNAH5, DNER, DOCK8, DOP1B, EPHA7, FAM227B, FAM8A1, FAT2, FGFRL1, FLG, FMN2, FMR1, FREM2, FSIP2, GLI2, GPAM, GSE1, HCRT, HDAC2, HLA-A, HLA-DRB1, HLA-DRB5, KAT6B, KBTBD4, KDM3B, KDM6A, KIF7, KLHL38, KMT2B, KMT2C, KMT2D, KRTAP9-7, LHX1, LILRA4, LRRC8D, MACF1, MAP3K9, MED12, MUC16, MUC17, MXRA5, NEB, NECTIN1, NFASC, NFIB, NOTCH1, NOTCH2, NPIPB15, NSD1, OBSCN, OR10P1, OR2T2, OTOP1, PABPC1, PAX6, PCM1, PDE11A, PI4KA, PIK3R1, PKHD1L1, PLCE1, PLEC, POLQ, POMZP3, POU6F2, PRKAR1A, PRKDC, PROX1, PTCH1, PTEN, PTK7, PUM1, RAPGEF1, RBBP6, RBM47, RBM5, RIMS2, RNF40, ROR1, RP1, RP1L1, RUNX2, SETBP1, SETD2, SMARCA2, SPEN, SRRM4, SRSF11, SUFU, SUSD2, SYCP2, SYNCRIP, TCF12, TCF4, TEAD1, TNRC18, TNS1, TP53, TPH2, TPTE2, TRIM33, TTN, UBR3, UBR4, UBR5, UBTF, USP6, UTRN, VPS13C, XPO1, ZBTB18, ZFHX3, ZFHX4, ZIC1, ZIC2, ZMYM3, ZMYM4, ZNF185, ZNF229, ZNF280D

Column: 41586_2017_BFnature22973_MOESM2_ESM.xlsx-Summary_SNVs_Indels-GENE; 41586_2017_BFnature22973_MOESM2_ESM.xlsx-Significance_SNVs_Indels-GENE
Caption: Supplementary TablesThis file contains a detailed summary of germline and somatic genomic alterations detected in the MB series. (XLSX 749 kb)
Genes (482): ABCA13, ABCA2, ABCA4, ABCA8, ABCB1, ABCB5, ABCC3, ABCC4, ABCC9, ABL1, ABR, ACAN, ACSL6, ACTL9, ADAMTS12, ADAMTS7, ADAMTS9, ADAMTSL3, ADCK1, ADCY4, ADGRB3, ADGRE2, ADGRL2, AEBP1, AFG1L, AHNAK2, AKAP8L, AKR1C4, AKT1, ALDH1L1, ALPK2, AMPH, ANK2, ANKRD11, ANKRD44, AOC3, APBA1, APC, APOB, APOBR, ARAP3, ARFGEF3, ARHGAP25, ARHGAP26, ARID1A, ARID1B, ARID2, ARSI, ASXL3, ATG2A, ATM, ATP12A, BCOR, BCR, BIRC6, BRCA2, BRPF1, CACNA1D, CACNA1H, CACNA1I, CALR3, CAVIN2, CBLL2, CCDC146, CCDC9B, CD163L1, CD5L, CDH10, CDH23, CDK1, CDK5RAP2, CELSR1, CELSR2, CEMIP, CEP295, CEP350, CEP83, CFAP52, CFTR, CGN, CHD7, CHD8, CHDH, CHST6, CILP2, CMYA5, CNGA1, CNOT12, CNTN2, COL11A2, COL12A1, COL1A1, COL21A1, COL4A1, COL5A1, COL5A2, CORIN, CR2, CREBBP, CSF2RA, CSMD3, CSNK2B, CTDNEP1, CTNNB1, CTR9, CUL1, CYLC1, CYP2B6, DBH, DCDC1, DDX3X, DDX6, DHX8, DLG2, DLG5, DMD, DMXL1, DNAH1, DNAH11, DNAH14, DNAH17, DNAH5, DNAH8, DNAH9, DNER, DNHD1, DOCK8, DOP1B, DSP, DST, DYNC1H1, EDC4, EIF3G, EP300, EPHA1, EPHA7, EPHB3, EVPL, EXOC3L4, F5, FAM124A, FAM186A, FAM227B, FAM53A, FAM8A1, FANCI, FAT1, FAT2, FBXW7, FCGBP, FCRL2, FGD3, FGFRL1, FHDC1, FILIP1, FLG, FLNA, FMN2, FMR1, FNDC1, FOLH1, FRAS1, FREM2, FSIP2, GABRA3, GABRG1, GBP4, GLI2, GNAS, GOLGA6L2, GPAM, GPRIN2, GPS2, GRID1, GRIN2B, GSE1, GTF2IRD1, GTF3C1, GZMH, H1-7, HCFC1, HCRT, HDAC2, HECTD1, HLA-A, HLA-DQA1, HLA-DQB1, HLA-DQB2, HLA-DRB1, HLA-DRB5, HMCN1, ICOSLG, IDH1, IFIT1, IGFL2, IL21R, ING1, IRF6, ITGA2, ITIH5, ITPR1, JMJD1C, KANSL1, KAT6B, KBTBD4, KDF1, KDM1A, KDM3B, KDM5A, KDM6A, KIF26B, KIF7, KLHL38, KMT2B, KMT2C, KMT2D, KRT18, KRT24, KRTAP4-3, KRTAP9-1, KRTAP9-7, LAMA2, LAMA4, LAMA5, LATS2, LCT, LDB1, LHX1, LILRA4, LRP1B, LRRC4C, LRRC8D, LRRK2, LTF, LTN1, LYST, MACF1, MADCAM1, MAGEC1, MAP3K9, MAX, MDN1, MED12, MEGF10, MICU3, MLF1, MMP11, MRTFB, MSN, MUC12, MUC16, MUC17, MUC4, MXRA5, MYH13, MYH14, MYH4, MYO15A, MYO18A, MYO7A, NAV3, NBAS, NCAM1, NEB, NECTIN1, NEK7, NETO1, NFASC, NFIB, NIN, NLGN3, NLRC5, NLRP3, NLRP4, NLRP5, NME5, NOD1, NOS1, NOTCH1, NOTCH2, NOTCH3, NPIPB15, NSD1, NUP210, NUP214, OBSCN, OR10P1, OR2T2, OR5M3, OTOGL, OTOP1, OXR1, PABPC1, PASK, PAX6, PCDH15, PCDH19, PCDHA8, PCDHB14, PCDHGB3, PCLO, PCM1, PCNT, PCNX4, PDE11A, PDE4DIP, PDILT, PDXDC1, PDZD2, PDZRN3, PFAS, PI4KA, PIK3CA, PIK3R1, PKHD1L1, PLCE1, PLEC, PLEKHA5, PLEKHH2, PLXDC1, PLXNA2, PODN, POLQ, POMZP3, POU6F2, PPFIBP1, PRKACA, PRKAR1A, PRKDC, PRMT2, PROX1, PSMC3, PTBP1, PTCH1, PTCHD4, PTEN, PTK7, PTPN23, PTPRM, PUM1, RAB11FIP1, RAI1, RAPGEF1, RASAL1, RBBP6, RBM47, RBM5, RFC4, RIMS2, RLF, RNF213, RNF40, ROCK2, ROR1, ROS1, RP1, RP1L1, RRAGB, RSBN1L, RTTN, RUNX2, RYR1, RYR2, RYR3, SACS, SBSN, SCN10A, SCN2A, SCN4A, SELP, SERF2, SERINC4, SETBP1, SETD2, SF3B1, SFMBT2, SHANK3, SHROOM2, SHROOM3, SIGLEC8, SIGLEC9, SIN3A, SIRPA, SLC2A10, SLC38A10, SLC45A4, SLC6A12, SLC7A2, SLIT2, SMARCA2, SMARCA4, SMO, SMPD4, SNED1, SORCS1, SPATA31H1, SPEN, SPHKAP, SPTA1, SPTBN2, SRRM4, SRSF11, STAG2, STK36, SUFU, SUSD2, SVIL, SYBU, SYCP2, SYNCRIP, SYNE1, SYNE2, TAF1, TAF1L, TANC2, TBC1D32, TBC1D4, TBR1, TCF12, TCF4, TEAD1, TENM2, TG, TIPIN, TMC1, TMPRSS15, TNFSF10, TNRC18, TNRC6A, TNS1, TNXB, TP53, TP63, TPH2, TPO, TPTE2, TRIM33, TRIM58, TRIP12, TRRAP, TSHZ2, TTC28, TTN, TXNDC2, UBN2, UBR3, UBR4, UBR5, UBTF, UGT2A3, UNC13A, USH2A, USP6, UTRN, UVRAG, VPS13C, VWA3B, VWDE, WDFY3, WDFY4, WDR87, WNK1, WNK2, XPO1, XPO5, ZBTB18, ZFAT, ZFHX3, ZFHX4, ZIC1, ZIC2, ZMYM3, ZMYM4, ZNF185, ZNF229, ZNF274, ZNF276, ZNF280D, ZNF462, ZNF519, ZNF831, ZSCAN5C

Column: 41586_2017_BFnature22973_MOESM2_ESM.xlsx-Significance_SNVs_Indels-GENE_ID
Caption: Supplementary TablesThis file contains a detailed summary of germline and somatic genomic alterations detected in the MB series. (XLSX 749 kb)
Genes (484): ABCA13, ABCA2, ABCA4, ABCA8, ABCB1, ABCB5, ABCC3, ABCC4, ABCC9, ABL1, ABR, ACAN, ACSL6, ACTL9, ADAMTS12, ADAMTS7, ADAMTS9, ADAMTSL3, ADCK1, ADCY4, ADGRB3, ADGRE2, ADGRL2, AEBP1, AFG1L, AHNAK2, AKAP8L, AKR1C4, AKT1, ALDH1L1, ALPK2, AMPH, ANK2, ANKRD11, ANKRD44, AOC3, APBA1, APC, APOB, APOBR, ARAP3, ARFGEF3, ARHGAP25, ARHGAP26, ARID1A, ARID1B, ARID2, ARSI, ASXL3, ATG2A, ATM, ATP12A, BCOR, BCR, BIRC6, BRCA2, BRPF1, CACNA1D, CACNA1H, CACNA1I, CALR3, CAVIN2, CBLL2, CCDC146, CCDC9B, CD163L1, CD5L, CDH10, CDH23, CDK1, CDK5RAP2, CELSR1, CELSR2, CEMIP, CEP295, CEP350, CEP83, CFAP52, CFTR, CGN, CHD7, CHD8, CHDH, CHST6, CILP2, CMYA5, CNGA1, CNOT12, CNTN2, COL11A2, COL12A1, COL1A1, COL21A1, COL4A1, COL5A1, COL5A2, CORIN, CR2, CREBBP, CSF2RA, CSMD3, CSNK2B, CTDNEP1, CTNNB1, CTR9, CUL1, CYLC1, CYP2B6, DBH, DCDC1, DDX3X, DDX6, DHX8, DLG2, DLG5, DMD, DMXL1, DNAH1, DNAH11, DNAH14, DNAH17, DNAH5, DNAH8, DNAH9, DNER, DNHD1, DOCK8, DOP1B, DSP, DST, DYNC1H1, EDC4, EIF3G, EP300, EPHA1, EPHA7, EPHB3, EVPL, EXOC3L4, F5, FAM124A, FAM186A, FAM227B, FAM53A, FAM8A1, FANCI, FAT1, FAT2, FBXW7, FCRL2, FGD3, FGFRL1, FHDC1, FILIP1, FLG, FLNA, FMN2, FMR1, FNDC1, FOLH1, FRAS1, FREM2, FSIP2, GABRA3, GABRG1, GBP4, GLI2, GNAS, GOLGA6L2, GPAM, GPRIN2, GPS2, GRID1, GRIN2B, GSE1, GTF2IRD1, GTF3C1, GZMH, H1-7, HCFC1, HCRT, HDAC2, HECTD1, HLA-A, HLA-DQA1, HLA-DQB1, HLA-DQB2, HLA-DRB1, HLA-DRB5, HMCN1, ICOSLG, IDH1, IFIT1, IGFL2, IL21R, ING1, IRF6, ITGA2, ITIH5, ITPR1, JMJD1C, KANSL1, KAT2A, KAT6B, KBTBD4, KDF1, KDM1A, KDM3B, KDM5A, KDM6A, KIF26B, KIF7, KLHL38, KMT2B, KMT2C, KMT2D, KRT18, KRT24, KRTAP4-3, KRTAP9-1, KRTAP9-7, LAMA2, LAMA4, LAMA5, LATS2, LCT, LDB1, LILRA4, LRP1B, LRRC4C, LRRC8D, LRRK2, LTF, LTN1, LYST, MACF1, MADCAM1, MAGEC1, MAP3K9, MAX, MDN1, MED12, MEGF10, MGAM2, MICU3, MLF1, MMP11, MRTFB, MSN, MUC12, MUC16, MUC17, MUC4, MXRA5, MYH13, MYH14, MYH4, MYO15A, MYO18A, MYO7A, NAV3, NBAS, NCAM1, NEB, NECTIN1, NEK7, NETO1, NFASC, NFIB, NIN, NLGN3, NLRC5, NLRP3, NLRP4, NLRP5, NME5, NOD1, NOS1, NOTCH1, NOTCH2, NOTCH3, NPIPB15, NSD1, NUP210, NUP214, OBSCN, OR10P1, OR2T2, OR5M3, OTOGL, OTOP1, OXR1, PABPC1, PASK, PAX6, PCDH15, PCDH19, PCDHA8, PCDHB14, PCDHGB3, PCLO, PCM1, PCNT, PCNX4, PDE11A, PDE4DIP, PDILT, PDXDC1, PDZD2, PDZRN3, PFAS, PI4KA, PIK3CA, PIK3R1, PKHD1L1, PLCE1, PLEC, PLEKHA5, PLEKHH2, PLXDC1, PLXNA2, PODN, POLQ, POMZP3, POU6F2, PPFIBP1, PRKACA, PRKAR1A, PRKDC, PRMT2, PROX1, PSMC3, PTBP1, PTCH1, PTCHD4, PTEN, PTK7, PTPN23, PTPRM, PUM1, RAB11FIP1, RAI1, RAPGEF1, RASAL1, RBBP6, RBM47, RBM5, RFC4, RIMS2, RLF, RNF213, RNF40, ROCK2, ROR1, ROS1, RP1, RP1L1, RRAGB, RSBN1L, RTTN, RUNX2, RYR1, RYR2, RYR3, SACS, SBSN, SCN10A, SCN2A, SCN4A, SELP, SERF2, SERINC4, SETBP1, SETD2, SF3B1, SFMBT2, SHANK3, SHROOM2, SHROOM3, SIGLEC8, SIGLEC9, SIN3A, SIRPA, SIRPB1, SLC2A10, SLC38A10, SLC45A4, SLC6A12, SLC7A2, SLIT2, SMARCA2, SMARCA4, SMO, SMPD4, SNED1, SORCS1, SPATA31H1, SPEN, SPHKAP, SPTA1, SPTBN2, SRRM4, SRSF11, STAG2, STK36, STYXL2, SUFU, SUSD2, SVIL, SYBU, SYCP2, SYNCRIP, SYNE1, SYNE2, TAF1, TAF1L, TANC2, TBC1D32, TBC1D4, TBR1, TCF12, TCF4, TEAD1, TENM2, TG, TIPIN, TMC1, TMPRSS15, TNFSF10, TNRC18, TNRC6A, TNS1, TNXB, TP53, TP63, TPH2, TPO, TPTE2, TRIM33, TRIM58, TRIP12, TRRAP, TSHZ2, TTC28, TTN, TXNDC2, UBN2, UBR3, UBR4, UBR5, UBTF, UGT2A3, UNC13A, USH2A, USP6, UTRN, UVRAG, VPS13C, VPS33A, VWA3B, VWDE, WDFY3, WDFY4, WDR87, WNK1, WNK2, XPO1, XPO5, ZBTB18, ZFAT, ZFHX3, ZFHX4, ZIC1, ZIC2, ZMYM3, ZMYM4, ZNF185, ZNF274, ZNF276, ZNF280D, ZNF462, ZNF519, ZNF831, ZSCAN5C

Column: 41586_2017_BFnature22973_MOESM2_ESM.xlsx-MainDriverGenes-Gene
Caption: Supplementary TablesThis file contains a detailed summary of germline and somatic genomic alterations detected in the MB series. (XLSX 749 kb)
Genes (51): ADGRB3, APC, ARID1A, ARID2, ATM, BCOR, BRCA2, CDK6, CHD7, CREBBP, CSNK2B, CTDNEP1, CTNNB1, DDX3X, EPHA7, FAT1, FBXW7, FLG, FMR1, GFI1, GFI1B, GLI2, GSE1, IDH1, KBTBD4, KDM3B, KDM6A, KMT2C, KMT2D, LDB1, LHX1, MED12, MYC, MYCN, NSD1, OTX2, PIK3CA, PRDM6, PRKAR1A, PTCH1, PTEN, SMARCA4, SMO, SUFU, SYNCRIP, TBR1, TCF4, TERT, TP53, ZIC1, ZMYM3

Column: 41586_2017_BFnature22973_MOESM2_ESM.xlsx-Focal_Amplifications-GENE
Caption: Supplementary TablesThis file contains a detailed summary of germline and somatic genomic alterations detected in the MB series. (XLSX 749 kb)
Genes (26): ACVR2A, ACVR2B, CCND2, CD99, CDK6, DRG2, GFI1B, GLI2, IRS2, KAT6A, KCNA1, KDM6A, LMO4, MDM4, MYC, MYCL, MYCN, OTX2, PPM1D, PRDM6, TERT, TGFBR1, TNFRSF13B, TSC1, YAP1, ZIK1

Column: 41586_2017_BFnature22973_MOESM2_ESM.xlsx-Focal_Deletions-GENE
Caption: Supplementary TablesThis file contains a detailed summary of germline and somatic genomic alterations detected in the MB series. (XLSX 749 kb)
Genes (16): CCNE2, CD99, CDKN2A, DLC1, EHMT1, GFI1B, KDM6A, MAP2K4, OTX2, PHF2, PTCH1, PTEN, SOX12, TNFRSF13B, TP53, TSC1

Column: 41586_2017_BFnature22973_MOESM2_ESM.xlsx-Other_SCNAs_SVs-GENE
Caption: Supplementary TablesThis file contains a detailed summary of germline and somatic genomic alterations detected in the MB series. (XLSX 749 kb)
Genes (8): CCND2, CDK6, GFI1, GFI1B, GLI2, MYC, OTX2, PTCH1

Column: 41586_2017_BFnature22973_MOESM2_ESM.xlsx-WNT_GISTIC_DEL-6q25_3
Caption: Supplementary TablesThis file contains a detailed summary of germline and somatic genomic alterations detected in the MB series. (XLSX 749 kb)
Genes (930): AARS2, ABCC10, ABCF1, ABHD16A, ABRACL, ABT1, ACAT2, ACOT13, ADAT2, ADGB, ADGRB3, ADGRF1, ADGRF4, ADGRF5, ADGRG6, ADTRP, AFG1L, AGER, AGPAT1, AHI1, AIF1, AIG1, AK9, AKAP12, AKAP7, AKIRIN2, ALDH5A1, ALDH8A1, AMD1, ANKRD6, ANKRD66, ANKS1A, APOBEC2, APOM, ARFGEF3, ARG1, ARHGAP18, ARID1B, ARMC12, ARMC2, ARMH2, ASCC3, ASF1A, ATAT1, ATF6B, ATG5, ATP6V1G2, ATXN1, B3GALT4, B3GAT2, BACH2, BAG2, BAG6, BAK1, BCKDHB, BCLAF1, BEND3, BEND6, BICRAL, BLOC1S5, BLTP3A, BMP5, BMP6, BNIP5, BRD2, BRPF3, BTBD9, BTN1A1, BTN2A1, BTN2A2, BTN3A1, BTN3A2, BTN3A3, BTNL2, BYSL, C2, C4A, C4B, C6orf132, C6orf136, C6orf141, C6orf15, C6orf163, C6orf47, C6orf52, C6orf58, C6orf62, C6orf89, CAGE1, CALHM4, CALHM5, CALHM6, CAP2, CAPN11, CARMIL1, CASP8AP2, CCDC167, CCDC170, CCDC28A, CCHCR1, CCN2, CCN6, CCNC, CCND3, CD109, CD164, CD2AP, CD83, CDC40, CDC50A, CDC5L, CDK19, CDKAL1, CDKN1A, CDSN, CDYL, CENPQ, CENPW, CEP162, CEP57L1, CEP85L, CFAP206, CFB, CGA, CGAS, CILK1, CITED2, CLDN20, CLIC1, CLIC5, CLPS, CLPSL1, CLPSL2, CLVS2, CMTR1, CNKSR3, CNPY3, CNR1, COL10A1, COL11A2, COL12A1, COL19A1, COL21A1, COL9A1, COQ3, COX7A2, CPNE5, CRIP3, CRISP1, CRISP2, CRISP3, CSNK2B, CTAGE9, CUL7, CUL9, CUTA, CYB5R4, CYP21A2, CYP39A1, DAAM2, DAXX, DCBLD1, DCDC2, DCPH1, DDAH2, DDO, DDR1, DDX39B, DDX43, DEF6, DEFB110, DEFB112, DEFB113, DEFB114, DEK, DHX16, DLK2, DNAH8, DNPH1, DOP1A, DPPA5, DRC5, DSE, DSP, DST, DTNBP1, DXO, DYNLT1, E2F3, ECHDC1, ECI2, ECT2L, EDN1, EEF1A1, EEF1E1, EFHC1, EGFL8, EHMT2, ELOVL2, ELOVL4, ELOVL5, ENPP1, ENPP3, ENPP4, ENPP5, EPB41L2, EPHA7, EPM2A, ERVFRD-1, ESR1, ETV7, EYA4, EYS, EZR, F13A1, FABP7, FAM135A, FAM162B, FAM184A, FAM217A, FAM229B, FAM50B, FAM8A1, FANCE, FARS2, FAXC, FBXL4, FBXO30, FBXO5, FBXO9, FGD2, FHL5, FIG4, FILIP1, FKBP5, FKBPL, FLOT1, FNDC1, FOXO3, FOXP4, FRK, FRS3, FUCA2, FUT9, FYN, GABBR1, GABRR1, GABRR2, GCLC, GCM1, GCM2, GCNT2, GFOD1, GFRAL, GINM1, GJA1, GJA10, GJB7, GLO1, GLP1R, GLYATL3, GMNN, GMPR, GNL1, GNMT, GOPC, GPANK1, GPLD1, GPR6, GPR63, GPRC6A, GPSM3, GPX5, GPX6, GRIK2, GRM1, GRM4, GSTA1, GSTA2, GSTA3, GSTA4, GSTA5, GTF2H4, GTF2H5, GTF3C6, GTPBP2, GUCA1A, GUCA1B, H1-1, H1-2, H1-3, H1-4, H1-5, H1-6, H2AC1, H2AC11, H2AC12, H2AC13, H2AC14, H2AC15, H2AC16, H2AC17, H2AC4, H2AC6, H2AC7, H2AC8, H2BC1, H2BC11, H2BC12, H2BC13, H2BC14, H2BC15, H2BC17, H2BC3, H2BC5, H2BC9, H3C1, H3C10, H3C11, H3C12, H3C2, H3C3, H3C4, H3C6, H3C7, H3C8, H4C1, H4C11, H4C12, H4C13, H4C2, H4C3, H4C4, H4C5, H4C6, H4C7, H4C8, H4C9, HACE1, HBS1L, HCRTR2, HDAC2, HDDC2, HDGFL1, HEBP2, HECA, HEY2, HFE, HINT3, HIVEP1, HIVEP2, HLA-A, HLA-B, HLA-C, HLA-DMA, HLA-DMB, HLA-DOA, HLA-DOB, HLA-DPA1, HLA-DPB1, HLA-DQA1, HLA-DQA2, HLA-DQB1, HLA-DQB2, HLA-DRA, HLA-DRB1, HLA-DRB5, HLA-E, HLA-F, HLA-G, HMGA1, HMGCLL1, HMGN3, HMGN4, HS3ST5, HSD17B8, HSF2, HSP90AB1, HSPA1A, HSPA1B, HSPA1L, HTR1B, HTR1E, IBTK, ID4, IER3, IFNGR1, IGF2R, IL17A, IL17F, IL20RA, IL22RA2, ILRUN, IMPG1, IP6K3, IPCEF1, IRAK1BP1, ITPR3, IYD, JARID2, KATNA1, KCNK16, KCNK17, KCNK5, KCNQ5, KCTD20, KDM1B, KHDC1, KHDC1L, KHDC3L, KHDRBS2, KIAA0319, KIAA0408, KIAA1586, KIF13A, KIF6, KIFC1, KLC4, KLHDC3, KLHL31, KLHL32, KPNA5, L3MBTL3, LAMA2, LAMA4, LATS1, LCA5, LEMD2, LGSN, LHFPL5, LIN28B, LMBRD1, LRFN2, LRP11, LRRC1, LRRC73, LSM2, LST1, LTA, LTB, LTV1, LY6G5B, LY6G5C, LY6G6C, LY6G6D, LY6G6F, LY86, LYRM2, LYRM4, MAD2L1BP, MAK, MAN1A1, MANEA, MAP3K5, MAP3K7, MAP7, MAPK13, MAPK14, MARCKS, MAS1, MAS1L, MBOAT1, MCCD1, MCHR2, MCM3, MCM9, MCUR1, MDC1, MDFI, MDGA1, MDN1, ME1, MEA1, MED20, MED23, MEI4, MEP1A, METTL24, MICA, MICAL1, MICB, MLIP, MLN, MMS22L, MMUT, MOCS1, MOG, MOXD1, MPIG6B, MRAP2, MRPL14, MRPL18, MRPL2, MRPS10, MRPS18A, MRPS18B, MRS2, MSH5, MTCH1, MTCL3, MTFR2, MTHFD1L, MTO1, MTRES1, MTRF1L, MUC21, MUC22, MUCL3, MYB, MYCT1, MYLIP, MYO6, NCOA7, NCR2, NCR3, NDUFAF4, NEDD9, NELFE, NEU1, NFKBIE, NFKBIL1, NFYA, NHLRC1, NHSL1, NKAIN2, NKAPL, NMBR, NOL7, NOTCH4, NOX3, NR2E1, NRM, NRN1, NRSN1, NT5DC1, NT5E, NUDT3, NUP153, NUP43, NUS1, OARD1, OGFRL1, OLIG3, OOEP, OPN5, OPRM1, OR10C1, OR11A1, OR12D2, OR12D3, OR14J1, OR2A4, OR2B2, OR2B3, OR2B6, OR2H1, OR2H2, OR2J2, OR2J3, OR2W1, OR5V1, ORC3, OSTM1, PACSIN1, PAK1IP1, PAQR8, PBOV1, PBX2, PCMT1, PDE7B, PDSS2, PERP, PEX3, PEX39, PEX6, PEX7, PFDN6, PGBD1, PGC, PGK2, PGM3, PHACTR1, PHACTR2, PHF1, PHF3, PHIP, PI16, PIM1, PKHD1, PKIB, PLA2G7, PLAGL1, PLEKHG1, PLN, PM20D2, PNISR, PNLDC1, PNPLA1, PNRC1, POLH, POLR1C, POLR1H, POM121L2, POPDC1, POPDC3, POU3F2, POU5F1, PPARD, PPIL1, PPIL4, PPIL6, PPP1R10, PPP1R11, PPP1R14C, PPP1R18, PPP1R3G, PPP2R5D, PPT2, PRDM1, PRDM13, PREP, PRICKLE4, PRIM2, PRL, PRP4K, PRPH2, PRR3, PRRC2A, PRRT1, PRSS16, PRSS35, PSMB8, PSMB9, PSORS1C1, PSORS1C2, PTCHD4, PTCRA, PTK7, PTP4A1, PTPRK, PXDC1, PXT1, QRSL1, RAB23, RAB32, RAB44, RAET1E, RAET1G, RAET1L, RANBP9, RARS2, RBM24, RCAN2, REPS1, REV3L, RFPL4B, RFX6, RGL2, RGS17, RHAG, RIMS1, RING1, RIOK1, RIPOR2, RIPPLY2, RMND1, RNF144B, RNF146, RNF182, RNF217, RNF39, RNF5, RNF8, RNGTT, ROS1, RPF2, RPL10A, RPL7L1, RPP21, RPP40, RPS10, RPS10-NUDT3, RPS12, RPS18, RRAGD, RREB1, RRP36, RSPH3, RSPH4A, RSPH9, RSPO3, RTN4IP1, RUNX2, RWDD1, RWDD2A, RXRB, SACK1B, SAMD3, SAMD5, SAPCD1, SASH1, SAYSD1, SCAF8, SCAND3, SCGN, SCML4, SCUBE3, SDHAF4, SEC63, SENP6, SERAC1, SERINC1, SESN1, SF3B5, SFTA2, SGK1, SH3BGRL2, SHPRH, SIM1, SIRT5, SKIC2, SLC16A10, SLC17A1, SLC17A2, SLC17A3, SLC17A4, SLC17A5, SLC18B1, SLC22A1, SLC22A16, SLC22A2, SLC22A23, SLC22A3, SLC22A7, SLC25A27, SLC26A8, SLC29A1, SLC2A12, SLC35A1, SLC35B2, SLC35B3, SLC35D3, SLC35F1, SLC39A7, SLC44A4, SLC60A2, SMAP1, SMIM13, SMIM29, SMIM8, SMLR1, SMPD2, SMPDL3A, SNAP91, SNRNP48, SNRPC, SNX14, SNX3, SNX9, SOBP, SOD2, SOX4, SPACA1, SPATS1, SPDEF, SRF, SRPK1, SRSF12, SRSF3, SSR1, STK38, STMND1, STX11, STX7, STXBP5, SUMO4, SUPT3H, SYCP2L, SYNCRIP, SYNE1, SYNGAP1, SYNJ2, SYTL3, TAAR1, TAAR2, TAAR5, TAAR6, TAAR8, TAAR9, TAB2, TAF11, TAF8, TAGAP, TAP1, TAP2, TAPBP, TBC1D22B, TBC1D32, TBC1D7, TBCC, TBPL1, TBX18, TCF19, TCF21, TCP1, TCP11, TDP2, TDRD6, TEAD3, TENT5A, TFAP2A, TFAP2B, TFAP2D, TFB1M, TFEB, THEMIS, TIAM2, TINAG, TJAP1, TMEM14A, TMEM14B, TMEM14C, TMEM151B, TMEM170B, TMEM181, TMEM200A, TMEM217, TMEM242, TMEM244, TMEM63B, TNF, TNFAIP3, TNFRSF21, TNXB, TOMM6, TPBG, TPD52L1, TPMT, TRAF3IP2, TRAM2, TRAPPC3L, TRDN, TREM1, TREM2, TREML1, TREML2, TREML4, TRERF1, TRIM10, TRIM15, TRIM26, TRIM27, TRIM31, TRIM38, TRIM39, TRIM39-RPP21, TRIM40, TRMT11, TSBP1, TSPO2, TSPYL1, TSPYL4, TSTD3P, TTBK1, TTK, TUBB, TUBE1, TULP1, TULP4, TXLNB, TXNDC5, UBD, UBE2J1, UBE3D, UBR2, UFL1, ULBP1, ULBP2, ULBP3, UNC5CL, UQCC2, USP45, USP49, UST, UTRN, VARS1, VARS2, VEGFA, VGLL2, VIP, VNN1, VNN2, VPS52, VTA1, VWA7, WASF1, WDR46, WHR1, WTAP, XPO5, YIPF3, ZBTB12, ZBTB2, ZBTB22, ZBTB24, ZBTB9, ZC2HC1B, ZC3H12D, ZDHHC14, ZFAND3, ZFP57, ZKSCAN3, ZKSCAN4, ZKSCAN8, ZNF165, ZNF184, ZNF292, ZNF311, ZNF318, ZNF322, ZNF391, ZNF451, ZNF76, ZSCAN12, ZSCAN16, ZSCAN23, ZSCAN26, ZSCAN31, ZSCAN9, ZUP1

Column: 41586_2017_BFnature22973_MOESM2_ESM.xlsx-WNT_GISTIC_DEL-8q24_3
Caption: Supplementary TablesThis file contains a detailed summary of germline and somatic genomic alterations detected in the MB series. (XLSX 749 kb)
Genes (648): AARD, ABRA, ADAM18, ADAM2, ADAM28, ADAM32, ADAM7, ADAM9, ADAMDEC1, ADCK5, ADCY8, ADGRA2, ADGRB1, ADHFE1, ADRA1A, ADRB3, AGO2, AGPAT5, ALKAL1, ANGPT1, ANGPT2, ANK1, ANKRD46, ANXA13, AP3M2, ARC, ARFGEF1, ARHGAP39, ARHGEF10, ARMC1, ASAH1, ASAP1, ASH2L, ASPH, ATAD2, ATP6V0D2, ATP6V1B2, ATP6V1C1, ATP6V1H, AZIN1, BAALC, BAG4, BHLHE22, BIN3, BLK, BMP1, BNIP3L, BOP1, BPNT2, BRF2, C8orf33, C8orf34, C8orf44-SGK3, C8orf48, C8orf58, C8orf74, C8orf76, C8orf82, C8orf88, CA1, CA13, CA2, CA3, CA8, CALB1, CATSPERQ, CCAR2, CCDC166, CCDC25, CCN4, CCNE2, CDCA2, CDH17, CEBPD, CFAP418, CHCHD7, CHD7, CHMP4C, CHMP7, CHRAC1, CHRNA2, CHRNA6, CHRNB3, CIBAR1, CLDN23, CLN8, CLU, CLVS1, CLXN, CNBD1, CNGB3, CNOT7, COL14A1, COL22A1, COLEC10, COMMD5, COPS5, COX6C, CPA6, CPNE3, CPQ, CPSF1, CRH, CRISPLD1, CSGALNACT1, CSMD1, CSMD3, CSPP1, CTHRC1, CTSB, CYC1, CYP11B1, CYP11B2, CYP7A1, CYP7B1, CYRIB, DCAF13, DCAF4L2, DCSTAMP, DCTN6, DDHD2, DECR1, DEFA1, DEFA3, DEFA4, DEFA5, DEFA6, DEFB1, DEFB103A, DEFB103B, DEFB104A, DEFB105A, DEFB106A, DEFB107A, DEFB109B, DEFB130A, DEFB134, DEFB135, DEFB136, DEFB4A, DEFB4B, DENND3, DEPTOR, DERL1, DGAT1, DKK4, DLC1, DLGAP2, DMTN, DNAAF11, DNAJC5B, DOCK5, DOK2, DPY19L4, DPYS, DPYSL2, DSCC1, DUSP26, DUSP4, E2F5, EBAG9, EBF2, EEF1D, EFR3A, EGR3, EIF3E, EIF3H, EIF4EBP1, ELOC, ELP3, EMC2, ENPP2, ENTPD4, ENY2, EPHX2, EPPK1, ERI1, ERICH1, ERICH5, ERLIN2, ESCO2, ESRP1, EXOSC4, EXT1, EXTL3, EYA1, FABP12, FABP4, FABP5, FABP9, FAM110B, FAM135B, FAM167A, FAM86B1, FAM86B2, FAM90A10, FAM90A7, FAM91A1, FBXL6, FBXO16, FBXO25, FBXO32, FBXO43, FDFT1, FER1L6, FGF17, FGF20, FGFR1, FGL1, FHIP2B, FNTA, FOXH1, FSBP, FZD3, FZD6, GATA4, GDAP1, GDF6, GEM, GFRA2, GFUS, GGH, GINS4, GLI4, GML, GNRH1, GOLGA7, GOT1L1, GPAA1, GPAT4, GPIHBP1, GPR20, GPT, GRHL2, GRINA, GSDMC, GSDMD, GSR, GTF2E2, HAS2, HEY1, HGH1, HGSNAT, HHLA1, HMBOX1, HNF4G, HOOK3, HR, HSF1, HTRA4, IDO1, IDO2, IKBKB, IL7, IMPA1, INTS10, INTS8, INTS9, IQANK1, JPH1, JRK, KAT6A, KBTBD11, KCNB2, KCNK9, KCNQ3, KCNS2, KCNU1, KCNV1, KCTD9, KHDRBS3, KIF13B, KIFC2, KLF10, KLHL38, LACTB2, LAPTM4B, LEPROTL1, LETM2, LGI3, LONRF1, LOXL2, LPL, LRATD2, LRP12, LRRC14, LRRC24, LRRC69, LRRCC1, LSM1, LY6D, LY6E, LY6H, LY6K, LY96, LYN, LYNX1, LYPD2, LYPLA1, LZTS1, MAF1, MAFA, MAK16, MAL2, MAPK15, MATN2, MBOAT4, MCM4, MCMDC2, MCPH1, MED30, MFHAS1, MICU3, MMP16, MOS, MROH1, MROH5, MROH6, MRPL13, MRPL15, MRPS28, MSC, MSR1, MSRA, MTBP, MTDH, MTERF3, MTFR1, MTMR7, MTMR9, MTSS1, MTUS1, MYBL1, MYC, MYOM2, NAPRT, NAT1, NAT2, NBN, NCALD, NCOA2, NDRG1, NDUFAF6, NDUFB9, NECAB1, NEFL, NEFM, NEIL2, NIPAL2, NKAIN3, NKX2-6, NKX3-1, NKX6-3, NPBWR1, NPM2, NRBP2, NRG1, NSD3, NSMAF, NSMCE2, NTAQ1, NUDCD1, NUDT18, NUGGC, OC90, ODF1, OPLAH, OPRK1, OR4F21, OSGIN2, OSR2, OTUD6B, OXR1, PABPC1, PAG1, PARP10, PBK, PCM1, PCMTD1, PDE7A, PDGFRL, PDLIM2, PDP1, PEBP4, PENK, PEX2, PHF20L1, PHYHIP, PI15, PINX1, PIP4P2, PIWIL2, PKHD1L1, PKIA, PLAG1, PLAT, PLEC, PLEKHA2, PLEKHF2, PLPBP, PLPP5, PMP2, PNMA2, PNOC, POFUT3, POLB, POLR2K, POLR3D, POMK, POP1, POTEA, POU5F1B, PPDPFL, PPP1R16A, PPP1R3B, PPP1R42, PPP2CB, PPP2R2A, PPP3CC, PRAG1, PRDM14, PREX2, PRKDC, PRR23D1, PRR23D2, PRSS55, PSCA, PSD3, PSKH2, PTDSS1, PTK2, PTK2B, PTP4A3, PUF60, PURG, PXDNL, PYCR3, R3HCC1, RAB11FIP1, RAB2A, RAD21, RAD54B, RALYL, RB1CC1, RBIS, RBM12B, RBPMS, RDH10, RECQL4, REEP4, RGS20, RGS22, RHOBTB2, RHPN1, RIDA, RIMS2, RIPK2, RMDN1, RNF122, RNF139, RNF170, RNF19A, RP1, RP1L1, RPL30, RPL7, RPL8, RPS20, RRM2B, RRS1, RSPO2, RUNX1T1, SACK1A, SACK1H, SAMD12, SARAF, SBSPON, SCARA3, SCARA5, SCRIB, SCRT1, SCX, SDC2, SDCBP, SDR16C5, SFRP1, SFTPC, SGCZ, SGK3, SH2D4A, SHARPIN, SLA, SLC10A5, SLC18A1, SLC20A2, SLC25A32, SLC25A37, SLC26A7, SLC30A8, SLC33A2, SLC35G5, SLC39A14, SLC39A4, SLC45A4, SLC52A2, SLC7A13, SLC7A2, SLCO5A1, SLURP1, SMIM18, SMIM19, SNAI2, SNTB1, SNTG1, SNX16, SNX31, SORBS3, SOX17, SOX7, SPAG1, SPAG11A, SPAG11B, SPATC1, SPIDR, SQLE, ST18, ST3GAL1, STAR, STAU2, STC1, STK3, STMN2, STMN4, SULF1, SYBU, TACC1, TAF2, TATDN1, TBC1D31, TCEA1, TCF24, TCIM, TDRP, TERF1, TEX15, TG, TGS1, THAP1, THEM6, TIGD5, TM2D2, TMEM64, TMEM65, TMEM67, TMEM68, TMEM70, TMEM71, TMEM74, TNFRSF10A, TNFRSF10B, TNFRSF10C, TNFRSF10D, TNFRSF11B, TNKS, TONSL, TOP1MT, TOX, TP53INP1, TPD52, TRAM1, TRAPPC9, TRHR, TRIB1, TRIM35, TRIM55, TRIQK, TRMT9B, TRPA1, TRPS1, TSNARE1, TSPYL5, TTI2, TTPA, TUSC3, TYW2, UBE2V2, UBE2W, UBR5, UBXN2B, UBXN8, UNC5D, UQCRB, USP17L1, USP17L2, USP17L3, USP17L4, USP17L7, USP17L8, UTP23, VCPIP1, VDAC3, VIRMA, VPS13B, VPS28, VPS37A, VXN, WASHC5, WDR97, WRN, WWP1, XKR4, XKR5, XKR6, XKR9, XPO7, YTHDF3, YWHAZ, ZBTB10, ZC2HC1A, ZC3H3, ZDHHC2, ZFAND1, ZFAT, ZFHX4, ZFP41, ZFPM2, ZFTRAF1, ZHX1, ZHX2, ZMAT4, ZNF16, ZNF250, ZNF251, ZNF34, ZNF395, ZNF517, ZNF572, ZNF596, ZNF623, ZNF696, ZNF7, ZNF703, ZNF704, ZNF705B, ZNF705D, ZNF705G, ZNF706, ZNF707
